Source: Rummagene, which extracts columns of genes from supplementary tables. Genes are given as human symbols even where the study used another organism, and not in the table's order.

Genes (179): TPD52 TFPI SLC25A40 EDEM3 EIF4A2 MTX1 HYCC2 ZDHHC3 ADAM29 C1R SLC39A8 PHLDA2 DNAJC1 PPP1R9B HLX COXFA4L3 DDAH1 SLC38A1 SIPA1L2 KLHL42 IFI30 SMAD5 TSPY1 AR HSPD1 SOSTDC1 ZXDB NFIB FBXL14 EEIG1 STAP2 GCLC CYBRD1 GRB10 GFPT1 EEF1B2 GDF15 TFRC ERGIC1 TIMP2 H2BC9 CLU SPIRE1 PLPP1 MUS81 RCC1 TM4SF1 LRBA CSDE1 CDK19 SMC4 TNFRSF12A PRSS23 BANK1 C1orf56 VCX FIP1L1 UBE2S BLVRB CEP350 H2BC12 RPSA TAF3 MGMT PSMB3 LRWD1 ANXA2 ZNF714 CPE USH1C CLEC3B ATP6V0A2 IL6ST SLC29A2 CASK NAAA SLC25A36 MAGEF1 PNPLA4 ITGB4 SMAP1 BOP1 CD99 GSTM3 CREG1 GASK1B MINDY3 SENP5 FBXO45 PDE4B PTGES2 GNPTAB KLHL12 NREP BCOR DYNC2H1 TFDP1 PLGRKT ID3 NPDC1 COL27A1 CBR1 CBLC SQSTM1 CCDC34 DHRS2 ZNF395 NIPAL3 HMBS SESN3 MANSC1 GSTZ1 EHF H2AC18 FER LPIN1 ITGA11 UGT1A1 KCNJ8 PXDN FBLN2 MAL2 BEST1 TWF1 KIFC1 C5orf24 ABHD2 CADM1 NUCKS1 PPP3CA MAP1B WARS1 PIK3C2A CKB NPC2 FYCO1 STEAP1 DEGS1 SIRT6 FAM171A1 SCAP TMEM132A PLPP2 CTAG1A BEX3 NDN RPL12 ICE2 AGPAT3 IGF1 ABL2 DKK3 WASHC5 RSRP1 PPIB STK38L COQ6 P2RX5 NME1 NPR3 BRI3BP CNTNAP2 STYX RNF2 DNMT3A PDCD6 CIAO1 MARCKS RPL15 DECR1 ELL3 APPL1 MIMS2 CENPQ SLC2A1 ABCA3 GAL RASD1 CYC1
Column: pone.0013500.s002.xls-Table_S2-Unnamed_2
Caption: Genes differentially expressed in PC346Flu1 vs. PC346C, expression ratios and SAM q-values.(0.07 MB XLS)  Click here for additional data file

Genes (119): EMB STARD10 UGT2B10 ADNP2 EFS CYP1B1 KCNJ8 CLEC3B ID1 TPGS2 GPR88 IER3IP1 DDX39A ARHGAP5 TFF3 SESN3 ZNF583 ADAM29 SLCO1B3 TXNL1 PTMA CKB HYCC2 BANK1 PXDN RAB3B CLU SLC39A8 OSBPL1A ARF4 PRXL2A GSTM3 CPE DHRS2 STYXL1 GDF15 ZNF675 COL27A1 SP110 DXO HPN PLPP2 IMPA2 GEMIN7 ZNF208 MPC2 BCL3 LPIN1 SIPA1L2 ADIRF CDKN2C B9D1 ELP2 DEF6 USP14 RPL17 ULK2 ATP5F1A GOSR2 NOL8 KLK2 GAGE1 CDK19 KLHL12 SEC61G EGFL7 NFATC2 RB1CC1 ARHGAP28 PRSS23 H2AC18 OSCP1 DECR1 KDM2B NDUFC2 BIK VCX KCNS3 ASPM MOCOS GDI2 PIK3C2A SMARCAD1 DCAF10 ENPP4 KMO EIF4B IL6ST EEF1A2 SLC30A4 NRIP1 GMEB2 TARBP1 PSMB3 NPM3 USH1C RPS23 LRBA H4C12 ZDHHC3 STAP2 BAG2 KCNK1 ATP6V0A2 MAP1B DNAJB11 RETREG3 UQCRB GNPTAB CD99 MARCKS BCAT2 BEX3 ATR SLC25A6 TMEFF2 NDUFV2 TMEM98 SMO
Column: pone.0013500.s003.xls-Table_S3-Unnamed_2
Caption: list of all the regulated genes per subline is provided in Tables S1 to **S3**  Genes differentially expressed in PC346Flu2 vs. PC346C, expression ratios and SAM q-values.(0.05 MB XLS)  Click here for additional data file

Genes (247): STAP2 CFD HJURP AMD1 TP53INP1 ELOVL7 LYPLA1 ID1 PARM1 EXOC3 TMF1 TGFBR3 CABLES1 EMB VDR DKK3 PDLIM1 CDK19 DHCR24 PHLDB2 MAN2A1 CMPK1 MAGEH1 VPS37C FXYD3 PXDN RAB3IL1 LRBA C8orf58 TRPM2 ENDOD1 PSAT1 UBXN8 LCLAT1 AIF1L RGS10 COL27A1 ZMYM4 ACSL3 BARD1 TWIST1 OGFRL1 CTH NDUFC2 IFIH1 PLEKHM2 MTARC2 PPP2CA TFF3 TACC1 LSM11 SLCO1B3 KCNMB4 TEAD4 KLK4 FKBP11 HPGD NQO1 DHRS2 ITGB1BP1 ARL4C MFSD1 KLK3 H2AZ1 BDKRB2 AK1 PDE4B SLC29A2 MOCOS CERK CALHM2 MESD KITLG ZBTB16 CADM1 NKX3-1 GRB14 SYNCRIP ASAH1 DDX39A OSGIN1 ZDHHC3 ADAM29 SDC2 PPOX PSMB3 IRS1 MCCC2 BCAP29 RELN DECR1 ULK2 AARS1 CRABP2 PLPP2 CLEC3B LRRC56 ARFGEF3 FAM13A CTSC HPN B3GALNT1 SPON2 NAAA TFRC IFI30 TSPY1 GAGE1 PPP1R9B CPNE3 ZNF92 DDIT3 VCX PPP1R26 RHOB EXOC2 FOLH1 PSPH MTDH ADK TXNDC15 ASAP3 HSPA5 SERPINI1 MPC2 ELL2 REEP5 CRIP1 EPB41L2 MARCKS NDUFAF6 RNASE7 FABP7 FKBP5 CRLF1 MANSC1 CSDE1 ZCCHC24 PJA1 DAB1 ARHGAP45 WDR73 SLC38A1 GPR158 DDC ATR CCDC86 KCNJ8 PPP3CA NLGN1 PF4V1 PLPP1 STEAP1 VDAC3 CYB5R4 KRT4 FAM107B HDAC6 YARS1 KLHL1 MAOA DCXR PAQR5 GPR88 NCLN APPL2 SLC39A8 KRR1 TKT HBS1L KLK2 NANOS1 ANG FAABTP SNX2 ZMPSTE24 KEAP1 GALNT7 BAG2 RB1CC1 CKB EFR3A NDN GULP1 EFS HEMK2 NIPA2 SPTY2D1 SMO CCND1 ELL3 WWP1 CBX2 ABHD2 ASB3 CSRP2 HLA-F BRI3BP EIF5A2 MAPT COCH STEAP2 EFNA3 POLDIP2 SIPA1L2 HOXC9 ADCY6 AR ID3 ANAPC1 RASD1 PTF1A C1GALT1C1 BAIAP2L1 CDC42SE1 MRPL39 CBLC ANXA4 ATP6V0A2 EPDR1 PRSS23 ACTR5 GRB10 GRHL2 HGD PDLIM5 PIR AGR2 BANK1 FBXO2 DGKD GYS1 CDC45 ZNF280D GPER1 PLEKHB1 ADIRF MRTO4 DNMT3A VAV3 LPIN1 PPP2R2C FIP1L1 NCAM2 ID4 ANKRD11 DHX29
Column: pone.0013500.s001.xls-Table_S1-Unnamed_2
Caption: 2. A comprehensive list of all the regulated genes per subline is provided in **Tables S1**  Genes differentially expressed in PC346DCC vs. PC346C, expression ratios and SAM q-values.(0.09 MB XLS)  Click here for additional data file

Genes (99): NFKBIA NAT1 ENDOD1 FZD5 PDIA5 AGR2 TRIB1 MS4A6A GNAI1 RCC1 PGGHG UGDH ZBTB16 SGK1 GPR88 KCNJ10 HIF1A STBD1 NFIB CLDN4 LMO4 H4C8 FUT8 ZNF189 MORC4 EAF2 STEAP2 PIK3R3 KLK4 KDELR2 LRATD1 TMPRSS2 PPP2CB ZBTB10 DHCR24 ELL2 BLTP1 MAFB UAP1 OTULINL STEAP1 IRF2BPL SMS CITED2 NDRG1 EHF FOLH1 BBX PIAS1 SNAPC1 AGO3 NCOR2 WWC1 NKX3-1 HLX FAM107B BIK IQCB1 MKNK2 KLF9 ELOVL5 BBS10 ASIC4 TP53INP1 MCCC2 MAP2K4 KLK3 GLUD1 CASZ1 TANC1 PSAT1 CYP2U1 SLC3A2 STC2 NCOR1 KLK2 GALNT1 TPD52L1 FKBP5 ID3 DNM1L RHOB ID1 USP40 BAMBI RGS2 MTHFD1 ATAD2 FAM131A TPD52 MAOA ABCC5 ACSL3 SHROOM3 TTPA TWSG1 PSPH RHOU PPM1A
Column: pone.0013500.s004.xls-Table_S4-Unnamed_1
Caption: the different PC346 cell lines with the synthetic androgen R1881 or the antiandrogen hydroxyflutamide (**Table S4**)  List of androgen-receptor target genes in PC346 cell lines.(0.04 MB XLS)  Click here for additional data file

Paper: PMC2957443
